Paper: PMC7963889
Source: Rummagene, which extracts columns of genes from supplementary tables. Genes are given as human symbols even where the study used another organism, and not in the table's order.

Column: OMCL2021-6636510.nxml--Abbreviation_of_proteins
Caption: and were involved in the protein network of TERT and BECN1 (Figure 3(d) and **Table 1**  List of proteins in TERT-BECN1 interaction networkATG14BCL2L1BIDCASP8CREBBPNCOA3PIK3C3PIK3R4RELATP53UVRAG
Genes (11): ATG14, BCL2L1, BID, CASP8, CREBBP, NCOA3, PIK3C3, PIK3R4, RELA, TP53, UVRAG
